Paper: PMC3892443
Gene lists read by software from the paper's tables and supplementary files (Rummagene). Names were converted to human gene symbols, whatever the organism studied; row order is not kept.

Column: srep03708.nxml--Gene_set_seed
Caption: transcription factor 1 (SREBF1) pathways were significantly (P < 0.01) influenced by eriocitrin feeding (**Table 3**)  Prediction of eriocitrin mechanism using SNEARXRSREBF1STAT6CDX2MAPK11Luteinizing hormoneNKX2-5HEY1Runt
Genes (6): MAPK11, SREBF1, HEY1, NKX2-5, CDX2, STAT6
